Paper: PMC7844122
Gene lists read by software from the paper's tables and supplementary files (Rummagene). Names were converted to human gene symbols, whatever the organism studied; row order is not kept.

Column: fimmu-11-623199.nxml--Gene
Caption: 1 child (2.8%) and interleukin-2 receptor alpha (IL-2RA) deficiency in 1 child (2.8%) ( **Table 3**)  Genotype summary of 36 children with SCIDRAG1RAG1CIITACIITARFXANKRFX5IL7RADAADAADAJAK3JAK3JAK3CD3EIL2RGTTC7ANHEJ1IL2RA
Genes (10): ADA CD3E CIITA IL2RA IL2RG IL7R JAK3 NHEJ1 RAG1 TTC7A
